Paper: PMC7671914
Gene lists read by software from the paper's tables and supplementary files (Rummagene). Names were converted to human gene symbols, whatever the organism studied; row order is not kept.

Column: zr-41-6-632.nxml--Human_gene; zr-41-6-632.nxml--Unnamed_1
Caption: (i.e., FOS, EGR1, FOSB, EGR2, NR4A1, NR4A3, RLBP1, CCL3L3, PLA2G5, TRIB1, CYR61, and CH25H; **Table 1**)  Identification of 12 differentially expressed genes (DEGs) in human MDD and their associations in stressed miceNameFOSCH25HCCL3L3EGR2CYR61TRIB1EGR1NR4A1NR4A3RLBP1FOSBPLA2G5
Genes (12): CCL3L3 CCN1 CH25H EGR1 EGR2 FOS FOSB NR4A1 NR4A3 PLA2G5 RLBP1 TRIB1
